Source: Rummagene, which extracts columns of genes from supplementary tables. Genes are given as human symbols even where the study used another organism, and not in the table's order.

Genes (399): CYP27A1, COQ8A, GLB1, RNASEH2B, EXOSC3, LMBRD1, GIGYF1, NDUFA11, CTC1, NUP62, PDHA1, MT-ND3, ECHS1, HTR2A, AARS1, NKX2-1, GRID2, MAG, CHMP2B, C9orf72, CHD8, IREB2, AMPD2, GAMT, TPI1, C19orf12, GBA1, GDAP2, SPAST, NPC1, MSL3, DRD5, PPP1R1B, DNAJC5, HECW2, COL4A1, CA8, AIMP1, ATCAY, PPT1, LINS1, AUH, YY1, DNAJC12, SUOX, AOPEP, SLC39A14, CAMTA1, MAPT, MMAB, IMPDH2, FBXO7, DNM1L, GRIK2, ZEB2, CTSD, EEF1A2, FUCA1, RELN, RARB, FOXG1, GNAO1, MECP2, VPS37A, CLPB, NDUFAF1, TOMM70, FITM2, NDUFV1, SLC16A2, CP, DNAJC30, NUBPL, CHRNA4, VCP, LIAS, TECPR2, SPTBN1, SAMHD1, CDKL1, ETHE1, ARSG, VPS41, NUP54, SDHD, TSPOAP1, PNPT1, IFIH1, CLN8, SYNE1, ATP1A2, PPP2R5D, HIBCH, NDUFS7, ARFGEF3, NUS1, TAF1, WARS2, MT-ND6, ATP1A3, MPV17, SDHA, MARS2, GM2A, SUCLG1, ATF4, SQSTM1, PDP1, MRM2, CACNA1A, REEP4, GATM, PAK1, MAT1A, ATXN2, NAA15, GFM1, EIF2AK2, RHOBTB2, MICU1, PRKCG, FA2H, SYNJ1, CNBP, D2HGDH, SLC30A10, PCDH19, ACBD6, UBA5, MT-ND1, RNASEH2A, GBA2, SHANK3, NDUFAF2, VPS13A, VAC14, KCNA1, TPK1, TACO1, QDPR, PARK7, SLC6A9, GNB1, FBXL4, ALDH5A1, AP4B1, CIZ1, SERAC1, SLC18A2, SCP2, UBE3A, PMPCA, NGLY1, SLC9A6, COQ9, CLN6, VPS16, CLN3, CWF19L1, NDUFS4, WDR45, EARS2, NDUFS1, DRD2, PTCD3, MMUT, TMEM240, STUB1, TBC1D24, GNAL, GALT, NDUFA12, NDUFAF5, PNKD, ZMYND11, SLC6A1, PCBD1, UFM1, XPR1, COX20, TWNK, BAZ1B, ZNF142, DRD1, FOLR1, MORC2, WFS1, PDHX, MED23, MRE11, SHQ1, MECR, PAH, DDC, ACAT1, B4GALNT1, ADCY5, SPR, MOCS1, ATP2A3, SOX6, HEXA, PPP2R2B, PINK1, MCCC1, CHD6, HSD17B10, KLC1, GRIN1, PANK2, NDUFA10, APTX, IRF2BPL, GJC2, SLC19A3, VPS13D, ACTB, MTTP, FTL, PDE10A, PNPLA8, POLR3A, COX15, ZNF532, CBS, ASXL3, PCDHGB1, REEP1, COX10, TBP, SLC2A1, GCDH, TH, SDHAF1, SEPSECS, NR4A2, NDUFS6, DNAJC6, XK, CLN5, NDUFV2, OPA1, KCTD7, DRD3, SLC13A5, ZFYVE26, ACOX1, POLR1C, WDR73, GRN, GNA14, GOSR2, CTNNB1, PCCA, KCNJ10, SPG11, TTC19, ATP5F1B, HPCA, NDUFB9, KIF1C, KCNN2, GCH1, ANO3, BCAP31, UQCRQ, TSFM, ATP7B, DHCR24, TSEN2, SCN2A, TOR1A, ATP13A2, DLAT, ARSA, NDUFAF6, LINGO4, TCF20, BCS1L, PRKRA, ATXN1, TIMM8A, ATP2B2, PDGFB, SCO2, BTD, L2HGDH, ALS2, GRIN2A, ADAR, UBTF, COL6A3, NDUFS2, TOR2A, NDUFS3, RAB12, POLR3B, ATL1, AUTS2, MCEE, PCCB, ARFGEF2, VAMP1, NDUFA1, LIPT1, TTPA, PRRT2, PLA2G6, CAMK4, DEGS1, PTS, FIG4, MYORG, CACNA1B, SLC6A8, MT-ATP6, TANGO2, SNCA, LRRK2, NDUFS8, PNKP, AARS2, SLC6A3, SLC20A2, ALDH18A1, ATP8A2, PDGFRB, NPC2, NDUFAF3, SGCE, SUCLA2, ALDH6A1, HEXB, DCAF17, VPS11, HTT, ACSF3, RNASET2, MTRR, COA7, TREX1, MCOLN1, MTR, DLD, ZNF629, DNMT1, MMAA, ITPR1, SCN8A, TARS2, VPS35, KIF1A, ATM, KMT2B, GALC, OPA3, PLP1, TRAPPC11, PSEN1, ATP5MC3, NDUFA9, SLC6A19, KCNMA1, EIF4A2, FOXRED1, SURF1, HPRT1, KCNQ2, TUBB4A, MMADHC, PRKN, AFG3L2, NDUFB3, COASY, HS1BP3, DMPK, RNASEH2C, MFSD8, ARX, ATN1, NDUFAF4, JPH3, ATXN3, MTO1, SETX, TUBB2B, DMXL2, POLG, TPH2, CNTNAP1, NDUFA2, TSEN54, KCTD17, THAP1, TPP1, ATP6V0A2, ZC4H2, MMACHC, ST3GAL5
Column: ACN3-12-1648-s002.xlsx-Table_1_-_Dystonia_genes-Supplementary_Table_1_List_of_dystonia-linked_genes_gene_panel_considered_in_the_analysis

Genes (102): NKX2-1, VPS35, CTNNB1, AFG3L2, ATP1A3, SOX6, PRKCG, SLC20A2, SETX, PPP2R2B, REEP1, CIZ1, CHD8, POLG, RHOBTB2, PCDHGB1, PDGFRB, CLN8, YY1, SCN8A, CTSD, KMT2B, PDHA1, TBP, SPTBN1, DHCR24, IFIH1, HTT, PPP2R5D, ADAR, GRID2, ANO3, SGCE, PDE10A, ALDH18A1, KIF1A, KCTD7, ATL1, PRRT2, IRF2BPL, GRIN1, JPH3, DNMT1, LRRK2, CLN3, PSEN1, ATP13A2, MORC2, ATP5MC3, WFS1, ATP2A3, NAA15, KCNMA1, MAPT, ADCY5, CHMP2B, RELN, C19orf12, DRD2, ZNF629, CACNA1A, HECW2, FRMD5, SLC2A1, CHD6, EIF2AK2, GRIK2, ITPR1, CAMK4, PNKD, TPP1, HTR2A, CLN6, REEP4, ZEB2, KLC1, NR4A2, GNAL, TWNK, XPR1, FTL, TOR2A, ATXN2, GNB1, PDGFB, GRIN2A, MECP2, DNM1L, TOMM70, STUB1, ATXN1, ASXL3, KCNQ2, COL4A1, ATN1, ATP1A2, IMPDH2, GRN, ZNF532, GNA14, TREX1, VPS16
Column: ACN3-12-1648-s002.xlsx-Table_3_-_VUS-Supplementary_Table_3_Overview_of_patients_with_variants_of_uncertain_significance_in_known_dystonia-linked_genes

Paper: PMC12343315
